Gene lists read by software from the paper's tables and supplementary files (Rummagene). Names were converted to human gene symbols, whatever the organism studied; row order is not kept.

Genes (6): ADK EEFSEC INO80E LDAH RAP1GAP RSPRY1
Column: goi-2025-0090-0005-543707.nxml-Table_2-Gene; Supplementary_material-Suppl.2-s2.xlsx-Table_S3-Table_S3_The_results_of_SMR_analysis_in_7_genes_data_and_EM; Supplementary_material-Suppl.2-s2.xlsx-Table_S3-Unnamed_2

Genes (728): AASDH ABCB4 ABCF2 ABHD12 ABHD16A ABL1 ACAP1 ACCS ACKR3 ACLY ACSL3 ACVR2A ADAM15 ADAM17 ADAMTS6 ADGRL1 ADHFE1 ADK ADORA2A AEBP2 AGBL5 AHRR AKAP3 AKTIP ALKBH2 ALOX15B AMIGO1 ANKAR APPL2 AQP9 ARC ARFGAP2 ARFIP1 ARG1 ARHGEF18 ARID3B ARMH3 ASAH1 ASB2 ATG4C ATG7 ATP2A3 ATP5F1D ATP5F1E ATP5MK ATP8B2 B2M B3GALT6 B3GLCT B4GALT3 BBIP1 BBLN BCAR1 BCAS3 BCKDHA BLM BLMH BLTP1 BPGM BPI BRCA2 BTBD7 BTN2A2 C11orf68 C1QA C1orf162 C2CD2L C2orf68 CACNA2D2 CALCRL CALHM2 CAMKK2 CAPN1 CAPN11 CARS2 CASP1 CASP3 CASP5 CASP8 CATSPERG CBX5 CCDC138 CCDC149 CCDC61 CCNT2 CCR7 CCT3 CD164L2 CD180 CD200 CD300C CD37 CD40 CDAN1 CDCA7 CDIN1 CDIPT CDK4 CDK5RAP3 CDON CDS2 CEBPB CENPK CEP15 CFAP161 CHEK2 CHMP6 CHORDC1 CHRFAM7A CHRNA2 CHST11 CIPC CISD2 CLSTN1 CNOT8 CNP COA5 COA7 COBL COG7 COL4A1 COPZ2 COQ8B CORO6 CPA5 CRISP3 CSDC2 CSRNP2 CTBS CTH CTNNB1 CTR9 CXCL10 CXCL8 CYBA CYC1 CYSLTR2 CZIB DAAM1 DAAM2 DAP3 DCAF11 DCTN5 DCUN1D4 DDX24 DHX36 DHX58 DIP2B DIPK2A DIRAS1 DLL1 DMAC2 DNAAF5 DNAH2 DNAH6 DNAI2 DNAJC17 DNAJC3 DOCK1 DPAGT1 DPM3 DPY19L4 DR1 DRC8 DROSHA DSTYK DTNB DTWD2 DUSP1 DYNC2H1 DYNLT1 DYNLT5 DYRK4 EARS2 ECH1 EDF1 EEF1AKMT1 EEF1E1 EEFSEC EEPD1 EFCAB5 EGLN3 EHHADH EID1 EIF3C EIF3CL EIF4G3 ELF1 ELOVL4 EME2 ENPP1 EPC1 ERAL1 ERCC8 ETFA ETV2 ETV3 EVA1C EXOC3 EXOC7 EXOSC6 EXT2 F13A1 FAM120A FAM161A FAM168A FAM222B FAM229B FAM89A FANCE FASTKD4 FBP1 FCGR3B FGFR1 FGFR2 FHDC1 FIG4 FLACC1 FNBP1 FNBP1L FOS FOXRED2 FRY G0S2 GAA GABARAPL1 GABRD GAS1 GCN1 GEMIN5 GGA2 GGTA1 GIGYF1 GIMAP5 GIMAP6 GIT1 GLG1 GLMP GLS GLT8D1 GNL3 GOLGA7B GOLGA8R GPAA1 GPR135 GPR3 GPX4 GRAMD2B GRB10 GRIK1 GRINA GSK3B GSTM1 GSTM2 GTF3A GUSB GYG1 GZMA H1-0 H2AX H2BC15 HACD4 HEBP2 HELZ2 HEMK1 HINFP HLA-DOA HMGCL HNRNPUL2 HOXB2 HOXB3 HOXB4 HPS5 HPS6 HSCB HSD17B3 IDH2 IDH3B IFI30 IFI44 IFIT2 IGSF22 IL34 INAFM1 INKA1 INTS15 IQCN IRF2BPL IRS2 IRX3 ISM1 ISOC2 ITFG2 ITGB7 ITIH3 ITIH4 ITM2B ITPR2 JKAMP KAT2A KATNB1 KCNG2 KCNMB3 KCTD11 KCTD20 KDM4C KGD4 KIAA0040 KIF17 KMT5A KPNA5 KRTAP5-1 KXD1 L1TD1 LCP1 LEFTY1 LGALS9C LIMA1 LIN7A LIN7C LIPT1 LNX2 LRCH1 LRRC23 LRRC46 LRRK2 LRWD1 LTO1 LUZP1 LYRM7 MAF1 MAFF MAK MAL MAN2C1 MAP2K1 MAP2K5 MAP3K13 MAPK13 MARCHF2 MARCHF8 MBD5 MCF2L MED23 MEI1 MEST METTL16 MFSD12 MIER2 MINDY1 MITD1 MMP23B MMS19 MOSPD3 MOV10 MPO MPP7 MRPL1 MSANTD4 MSR1 MTG2 MTMR3 MTRFR MX1 MXRA7 MYO5B MYO5C MYSM1 NAB2 NAGPA NAT1 NAXD NCBP2AS2 NCOR2 NDE1 NDUFS7 NEDD1 NEFM NEIL1 NEK4 NEK6 NELFA NEMF NEURL4 NFYA NHSL3 NKD1 NKTR NMT2 NOC3L NOL10 NOL4L NOL8 NOP16 NOS1AP NOTCH1 NPAS2 NR1I2 NSL1 NSMAF NT5C3B NT5DC2 NUDT19 NUFIP2 OGA OPRL1 OR13A1 OR2W3 OR52K2 ORC4 ORMDL1 OSBPL7 OSTF1 OVGP1 OXLD1 P2RX1 P2RX4 PAK4 PALB2 PALLD PAQR6 PARP3 PARP4 PARPBP PAX6 PCED1B PCM1 PCMTD2 PCOLCE PDCD1LG2 PDCD5 PDCD6IP PDLIM2 PER2 PHACTR4 PHAF1 PHC3 PHETA2 PHRF1 PHTF2 PIGH PIGU PIK3R1 PIK3R4 PITPNC1 PITPNM3 PLBD1 PLCD1 PLD4 PLK1 PLVAP PLXND1 PMM1 PNPLA8 POLDIP2 POLR1D POLR2J POR PPP4C PPWD1 PRELID3A PROM2 PRP4K PRR36 PRXL2A PSENEN PTPN9 PTPRE PTPRO PTRH2 PUM2 RAB18 RAB21 RAB5C RABGEF1 RAD18 RAI14 RAMP3 RAN RASA2 RASA4B RB1 RBAK RBBP5 RBFA RBM25 RBM44 RBPMS2 RBSN RCBTB2 RCCD1 RCVRN RDX REM2 REX1BD RFC5 RFLNB RHBDD2 RHCE RHD RIC1 RIC3 RIF1 RIT1 RLIG1 RMND5A RNASEH2B RNASEK RNF166 RNF19A RNF217 RNF26 RNF43 RNMT ROR1 RPL10A RPL11 RPL39L RPL4 RPP30 RPS12 RPS15 RRAD RSL24D1 RSRP1 RSU1 SACM1L SBF2 SBNO1 SCNN1D SELENOI SELENOO SELENOW SENP1 SENP3 SEPSECS SEPTIN10 SEPTIN2 SEPTIN4 SETDB1 SF3A3 SFTPB SFXN3 SGCB SGSH SGTB SH2D3C SHARPIN SHISA5 SHISAL2A SHLD3 SIAH1 SIGIRR SKOR1 SKP2 SLC22A4 SLC2A5 SLC39A3 SLC3A2 SLC43A2 SLC47A1 SLC6A20 SLC9A9 SLF2 SMCHD1 SMDT1 SMG5 SMIM20 SMPD2 SNX11 SNX14 SOCS1 SOFU1 SON SORD SOS2 SP4 SPATA1 SPATA7 SPATC1 SPCS1 SPMIP4 SPMIP5 SPRED2 SPRY1 SRGAP3 SRGN SRP19 SRRT SS18L1 ST7L STAT1 STK4 STRADB STX18 STXBP1 SUN1 SURF1 SYNJ1 SYT11 TARS3 TATDN3 TBC1D2B TBL2 TBX6 TENT2 TERF1 TET2 TEX14 TEX29 TFB1M TFR2 THEM4 TIGD2 TIPARP TMA7 TMCC2 TMED5 TMEM120A TMEM134 TMEM198 TMEM230 TMEM237 TMEM51 TMEM53 TMEM63A TMEM79 TMEM81 TMIE TMPO TNFAIP6 TNFRSF13B TNFRSF4 TNFRSF9 TOX TPPP TRIM13 TRIM23 TRIM46 TRIM58 TRIM68 TRIOBP TRNP1 TRPV1 TRPV5 TSGA10 TSPAN31 TST TTC21A TTC28 TTC3 TTLL1 TTPAL TTYH2 TUBE1 TUBGCP6 TUT7 UBA52 UBA7 UBQLN4 UBQLNL UCHL3 UFSP1 UGCG UMODL1 UNC50 UNG UPB1 USF1 USP14 USP35 USP38 USP43 USP53 USP6 USP6NL VAMP3 VAMP4 VAV2 VEZT VGLL4 VPS13A VPS13B VPS28 WASF2 WBP1L WDR33 WDR35 WDR4 WDR77 WDR97 WNT10A WNT7A WRAP53 XBP1 YTHDF3 YY1AP1 ZBTB24 ZBTB39 ZBTB9 ZC3H12C ZFAND4 ZFP90 ZFYVE19 ZKSCAN5 ZMPSTE24 ZMYND8 ZNF124 ZNF189 ZNF280D ZNF304 ZNF320 ZNF341 ZNF354C ZNF396 ZNF436 ZNF438 ZNF518A ZNF554 ZNF581 ZNF608 ZNF689 ZNF697 ZNF784 ZNF787 ZNF792 ZNF888 ZSCAN30
Column: Supplementary_material-Suppl.2-s2.xlsx-Table_S1-Table_S1_The_results_of_SMR_analysis_in_eQTL_data_and_EM1-2

Genes (731): AASDH ABCB4 ABCF2 ABHD12 ABHD16A ABL1 ACAP1 ACCS ACKR3 ACLY ACSL3 ACVR2A ADAM15 ADAM17 ADAMTS6 ADGRL1 ADHFE1 ADK ADORA2A AEBP2 AGBL5 AHRR AKAP3 AKTIP ALKBH2 ALOX15B AMIGO1 ANKAR APPL2 AQP9 ARC ARFGAP2 ARFIP1 ARG1 ARHGEF18 ARID3B ARMH3 ASAH1 ASB2 ATG4C ATG7 ATP2A3 ATP5F1D ATP5F1E ATP5MK ATP8B2 B2M B3GALT6 B3GLCT B4GALT3 BBIP1 BBLN BCAR1 BCAS3 BCKDHA BLM BLMH BLTP1 BPGM BPI BRCA2 BTBD7 BTN2A2 C11orf68 C1QA C1orf162 C2CD2L C2orf68 CACNA2D2 CALCRL CALHM2 CAMKK2 CAPN1 CAPN11 CARS2 CASP1 CASP3 CASP5 CASP8 CATSPERG CBX5 CCDC138 CCDC149 CCDC61 CCNT2 CCR7 CCT3 CD164L2 CD180 CD200 CD300C CD37 CD40 CDAN1 CDCA7 CDIN1 CDIPT CDK4 CDK5RAP3 CDON CDS2 CEBPB CENPK CEP15 CFAP161 CHEK2 CHMP6 CHORDC1 CHRFAM7A CHRNA2 CHST11 CIPC CISD2 CLSTN1 CNOT8 CNP COA5 COA7 COBL COG7 COL4A1 COPZ2 COQ8B CORO6 CPA5 CRISP3 CSDC2 CSRNP2 CTBS CTH CTNNB1 CTR9 CXCL10 CXCL8 CYBA CYC1 CYP2B6 CYSLTR2 CZIB DAAM1 DAAM2 DAP3 DCAF11 DCTN5 DCUN1D4 DDX24 DHX36 DHX58 DIP2B DIPK2A DIRAS1 DLL1 DMAC2 DNAAF5 DNAH2 DNAH6 DNAI2 DNAJC17 DNAJC3 DOCK1 DPAGT1 DPM3 DPY19L4 DR1 DRC8 DROSHA DSTYK DTNB DTWD2 DUSP1 DYNC2H1 DYNLT1 DYNLT5 DYRK4 EARS2 ECH1 EDF1 EEF1AKMT1 EEF1E1 EEFSEC EEPD1 EFCAB5 EGLN3 EHHADH EID1 EIF3C EIF3CL EIF4G3 ELF1 ELOVL4 EME2 ENPP1 EPC1 ERAL1 ERCC8 ETFA ETV2 ETV3 EVA1C EXOC3 EXOC7 EXOSC6 EXT2 F13A1 FAM120A FAM161A FAM168A FAM222B FAM229B FAM89A FANCE FASTKD4 FBP1 FCGR2C FCGR3B FGFR1 FGFR2 FHDC1 FIG4 FLACC1 FNBP1 FNBP1L FOS FOXRED2 FRY G0S2 GAA GABARAPL1 GABRD GAS1 GCN1 GEMIN5 GGA2 GGTA1 GIGYF1 GIMAP5 GIMAP6 GIT1 GLG1 GLMP GLS GLT8D1 GNL3 GOLGA7B GOLGA8R GPAA1 GPR135 GPR3 GPX4 GRAMD2B GRB10 GRIK1 GRINA GSK3B GSTM1 GSTM2 GTF3A GUSB GYG1 GZMA H1-0 H2AX H2BC15 HACD4 HEBP2 HELZ2 HEMK1 HINFP HLA-DOA HMGCL HNRNPUL2 HOXB2 HOXB3 HOXB4 HPS5 HPS6 HSCB HSD17B3 IDH2 IDH3B IFI30 IFI44 IFIT2 IGSF22 IL34 INAFM1 INKA1 INTS15 IQCN IRF2BPL IRS2 IRX3 ISM1 ISOC2 ITFG2 ITGB7 ITIH3 ITIH4 ITM2B ITPR2 JKAMP KAT2A KATNB1 KCNG2 KCNMB3 KCTD11 KCTD20 KDM4C KGD4 KIAA0040 KIF17 KMT5A KPNA5 KRTAP5-1 KXD1 L1TD1 LCP1 LEFTY1 LGALS9C LIMA1 LIN7A LIN7C LIPT1 LNX2 LRCH1 LRRC23 LRRC46 LRRK2 LRWD1 LTO1 LUZP1 LYRM7 MAF1 MAFF MAK MAL MAN2C1 MAP2K1 MAP2K5 MAP3K13 MAPK13 MARCHF2 MARCHF8 MBD5 MCF2L MED23 MEI1 MEST METTL16 MFSD12 MIER2 MINDY1 MITD1 MMP23B MMS19 MOSPD3 MOV10 MPO MPP7 MRPL1 MSANTD4 MSR1 MTG2 MTMR3 MTRFR MX1 MXRA7 MYO5B MYO5C MYSM1 NAB2 NAGPA NAT1 NAXD NCBP2AS2 NCOR2 NDE1 NDUFS7 NEDD1 NEFM NEIL1 NEK4 NEK6 NELFA NEMF NEURL4 NFYA NHSL3 NKD1 NKTR NMT2 NOC3L NOL10 NOL4L NOL8 NOP16 NOS1AP NOTCH1 NPAS2 NR1I2 NSL1 NSMAF NT5C3B NT5DC2 NUDT19 NUFIP2 OGA OPRL1 OR13A1 OR2W3 OR52K2 ORC4 ORMDL1 OSBPL7 OSTF1 OVGP1 OXLD1 P2RX1 P2RX4 PAK4 PALB2 PALLD PAQR6 PARP3 PARP4 PARPBP PAX6 PCED1B PCM1 PCMTD2 PCOLCE PDCD1LG2 PDCD5 PDCD6IP PDLIM2 PER2 PHACTR4 PHAF1 PHC3 PHETA2 PHRF1 PHTF2 PIGH PIGU PIK3R1 PIK3R4 PITPNC1 PITPNM3 PLBD1 PLCD1 PLD4 PLK1 PLVAP PLXND1 PMM1 PNPLA8 POLDIP2 POLR1D POLR2J POR PPP4C PPWD1 PRELID3A PROM2 PRP4K PRR36 PRXL2A PSENEN PTPN9 PTPRE PTPRO PTRH2 PUM2 RAB18 RAB21 RAB5C RABGEF1 RAD18 RAI14 RAMP3 RAN RASA2 RASA4B RB1 RBAK RBBP5 RBFA RBM25 RBM44 RBPMS2 RBSN RCBTB2 RCCD1 RCVRN RDX REM2 REX1BD RFC5 RFLNB RHBDD2 RHCE RHD RIC1 RIC3 RIF1 RIT1 RLIG1 RMND5A RNASEH2B RNASEK RNF166 RNF19A RNF217 RNF26 RNF43 RNMT ROR1 RPL10A RPL11 RPL39L RPL4 RPP30 RPS12 RPS15 RRAD RSL24D1 RSRP1 RSU1 SACM1L SBF2 SBNO1 SCNN1D SELENOI SELENOO SELENOW SENP1 SENP3 SEPSECS SEPTIN10 SEPTIN2 SEPTIN4 SETDB1 SF3A3 SFTPB SFXN3 SGCB SGSH SGTB SH2D3C SHARPIN SHISA5 SHISAL2A SHLD3 SIAH1 SIGIRR SKOR1 SKP2 SLC22A4 SLC2A5 SLC39A3 SLC3A2 SLC43A2 SLC47A1 SLC6A20 SLC9A9 SLF2 SMCHD1 SMDT1 SMG5 SMIM20 SMPD2 SNX11 SNX14 SOCS1 SOFU1 SON SORD SOS2 SP4 SPATA1 SPATA7 SPATC1 SPCS1 SPMIP4 SPMIP5 SPRED2 SPRY1 SRGAP3 SRGN SRP19 SRRT SS18L1 ST7L STAT1 STK4 STRADB STX18 STXBP1 SUN1 SURF1 SYNJ1 SYT11 TARS3 TATDN3 TBC1D2B TBL2 TBX6 TENT2 TERF1 TET2 TEX14 TEX29 TFB1M TFR2 THEM4 TIGD2 TIPARP TMA7 TMCC2 TMED5 TMEM120A TMEM134 TMEM198 TMEM230 TMEM237 TMEM51 TMEM53 TMEM63A TMEM79 TMEM81 TMIE TMPO TNFAIP6 TNFRSF13B TNFRSF4 TNFRSF9 TOX TPPP TRIM13 TRIM23 TRIM46 TRIM58 TRIM68 TRIOBP TRNP1 TRPV1 TRPV5 TSGA10 TSPAN31 TST TTC21A TTC28 TTC3 TTLL1 TTPAL TTYH2 TUBE1 TUBGCP6 TUT7 UBA52 UBA7 UBQLN4 UBQLNL UCHL3 UFSP1 UGCG UMODL1 UNC50 UNG UPB1 USF1 USP14 USP35 USP38 USP43 USP53 USP6 USP6NL VAMP3 VAMP4 VAV2 VEZT VGLL4 VPS13A VPS13B VPS28 WASF2 WBP1L WDR33 WDR35 WDR4 WDR77 WDR97 WNT10A WNT7A WRAP53 XBP1 YTHDF3 YY1AP1 ZBTB24 ZBTB39 ZBTB9 ZC3H12C ZFAND4 ZFP90 ZFYVE19 ZKSCAN5 ZMPSTE24 ZMYND8 ZNF117 ZNF124 ZNF189 ZNF280D ZNF304 ZNF320 ZNF341 ZNF354C ZNF396 ZNF436 ZNF438 ZNF518A ZNF554 ZNF581 ZNF608 ZNF689 ZNF697 ZNF784 ZNF787 ZNF792 ZNF888 ZSCAN30
Column: Supplementary_material-Suppl.2-s2.xlsx-Table_S1-Unnamed_2

Genes (5): ADK EEFSEC INO80E LDAH RAP1GAP
Column: Supplementary_material-Suppl.2-s2.xlsx-Table_S4-Unnamed_8

Paper: PMC12500265
